Paper: PMC12016069
Gene lists read by software from the paper's tables and supplementary files (Rummagene). Names were converted to human gene symbols, whatever the organism studied; row order is not kept.

Column: 13075_2025_3559_MOESM1_ESM.docx-1-Unnamed_0; 13075_2025_3559_MOESM1_ESM.docx-1-ENSEMBL
Genes (206): ABCC3 ABCC4 ABLIM3 ACRBP ADGRG1 ADM AGAP1 AHSP AKAP19 ALAS2 ALDH8A1 ALOX12 ALOX5 ALPL ANK1 ANXA3 AQP10 ARG1 ARHGAP6 BEND7 BNC2 C1orf21 CA1 CACNA2D2 CALD1 CAVIN2 CCDC92 CD177 CDADC1 CDC14B CETP CLU CMKLR1 CMTM5 CNTNAP3 CNTNAP3B CNTNAP3C COL6A3 CRISPLD2 CTDSPL CTSA CYB5R5 DAAM2 DBF4 DEMA1 DMTN DNAH12 DUSP2 DYSF EGF EHD3 ELOVL7 EPB42 ESAM F13A1 FAM20A FECH FGFBP2 FHL1 FOLR3 FRMD3 FSTL1 FUT7 GLIS3 GMPR GNLY GOLGA8N GP1BA GP1BB GP9 GRB10 GUCY1A1 GUCY1B1 GZMB GZMH HBD HBEGF HLA-E HP IKZF2 IL1B IRF6 ITGA2B ITGB3 ITGB5 JAM3 KBTBD7 KIF21A KLRC1 KLRC2 KLRC4 KLRD1 KLRF1 LAIR1 LAMC1 LGALSL LHFPL2 LIPH LRRN1 LTBP1 LY6G6F MAOA MAOB MAP1A MATK MED12L MFSD2B MGAM MGLL MINDY1 MMP1 MMP25 MMP9 MMRN1 MPL MTARC1 MYBL1 MYL9 MYLK MYZAP NCAM1 NCKAP1 NEBL NKG7 NQO2 NRGN OSBP2 OSCAR P2RY12 PARD3 PCSK6 PDE3A PDE5A PDLIM1 PEAR1 PF4 PF4V1 PGLYRP1 PGRMC1 PKHD1L1 PLA2G7 PLBD1 PLD4 PLOD2 PPBP PRDM11 PRKAR1B PROK2 PROS1 PRSS23 PTGS1 PYGL QPCT RGS6 RHD RHOBTB1 RPH3A S100A12 S1PR5 SAMD14 SAMD15 SEC14L5 SELENBP1 SELP SEPTIN5 SH3BGRL2 SH3TC2 SHROOM4 SIK1 SLC24A3 SLC26A8 SLC2A3 SLC4A1 SLC6A8 SNCA SOX6 SPARC SPOCD1 SPTB STRADB SYTL4 TBX21 TBXA2R TEK TFPI TGFB1I1 TGFBR3 THBD TMOD1 TPM1 TPST1 TREML1 TRIM58 TSPAN33 TUBB1 VCL VNN1 VWF WASF3 XK YWHAH ZBTB10 ZFP28 ZNF469 ZNF683 ZNF827

Column: 13075_2025_3559_MOESM1_ESM.docx-1-symbol
Genes (225): ABCC3 ABCC4 ABLIM3 ACRBP ADAMTS2 ADGRG1 ADM AGAP1 AHSP AKAP19 AKT3 ALAS2 ALDH8A1 ALOX12 ALOX5 ALPL ANK1 ANXA3 AQP10 ARG1 ARHGAP6 BEND7 BNC2 C1orf21 CA1 CACNA2D2 CALD1 CAVIN2 CCDC92 CD177 CDADC1 CDC14B CETP CLU CMKLR1 CMTM5 CNTNAP3 CNTNAP3B CNTNAP3C COL6A3 CRISPLD2 CTDSPL CTSA CTTN CYB5R5 DAAM2 DBF4 DEMA1 DMTN DNAH12 DUSP2 DYSF EGF EHD3 ELOVL7 EPB42 ESAM F13A1 FAM20A FCGBP FECH FGFBP2 FHL1 FOLR3 FRMD3 FSTL1 FUT7 GLIS3 GMPR GNLY GOLGA6L9 GOLGA8N GP1BA GP1BB GP9 GRB10 GUCY1A1 GUCY1B1 GZMB GZMH HBD HBEGF HLA-A HLA-B HLA-DOB HLA-DPA1 HLA-DRA HLA-DRB1 HLA-E HP IKZF2 IL1B IRF6 ITGA2B ITGB3 ITGB5 JAM3 KBTBD7 KIF21A KLRC1 KLRC2 KLRC4 KLRD1 KLRF1 LAIR1 LAMC1 LGALSL LHFPL2 LILRB3 LILRB4 LIPH LRRN1 LTBP1 LY6G6F MANSC1 MAOA MAOB MAP1A MATK MED12L MFSD2B MGAM MGAM2 MGLL MINDY1 MMP1 MMP25 MMP9 MMRN1 MPL MTARC1 MUC4 MYBL1 MYL9 MYLK MYZAP NCAM1 NCKAP1 NCR1 NEBL NKG7 NQO2 NRGN OSBP2 OSCAR P2RY12 PADI4 PARD3 PCSK6 PDE3A PDE5A PDLIM1 PEAR1 PF4 PF4V1 PGLYRP1 PGRMC1 PKHD1L1 PLA2G7 PLBD1 PLD4 PLOD2 PPBP PRDM11 PRKAR1B PRKAR2B PROK2 PROS1 PRSS23 PTGS1 PYGL QPCT RGS6 RHD RHOBTB1 RPH3A S100A12 S1PR5 SAMD14 SAMD15 SEC14L5 SELENBP1 SELP SEPTIN5 SH3BGRL2 SH3TC2 SHROOM4 SIK1 SLC24A3 SLC26A8 SLC2A3 SLC4A1 SLC6A8 SNCA SOX6 SPARC SPOCD1 SPTB STRADB SYTL4 TBX21 TBXA2R TEK TFPI TGFB1I1 TGFBR3 THBD TMOD1 TPM1 TPST1 TREML1 TRIM58 TSPAN33 TUBB1 VCL VNN1 VWF WASF3 XK YWHAH ZBTB10 ZFP28 ZNF469 ZNF683 ZNF827
